Paper: PMC7225732
Source: Rummagene, which extracts columns of genes from supplementary tables. Genes are given as human symbols even where the study used another organism, and not in the table's order.

Column: main.nxml--Gene_Name
Caption: (Table 2), NAFLD (Table 3), type II diabetes mellitus (Table 4), and insulin secretion (**Table 5**)  Methylation of DMR in Gene Promoter Regions of Insulin Secretion (p = 0.035573)ChromosomeADCY4INSKCNN3CHRM3GLP1RKCNU1KCNN4GNASCACNA1DADCY1CAMK2B
Genes (11): ADCY1, ADCY4, CACNA1D, CAMK2B, CHRM3, GLP1R, GNAS, INS, KCNN3, KCNN4, KCNU1
